Paper: PMC11968932
Gene lists read by software from the paper's tables and supplementary files (Rummagene). Names were converted to human gene symbols, whatever the organism studied; row order is not kept.

Column: 41598_2025_Article_96038.nxml-Table_1-Antibodies
Genes (10): BCL2, CTSD, GAPDH, GCK, PCNA, PFKL, PKM, SLC2A1, SPP1, TP53
